Source: Rummagene, which extracts columns of genes from supplementary tables. Genes are given as human symbols even where the study used another organism, and not in the table's order.

Genes (14): FKBP1A, FKBP11, FKBP10, FKBP4, FKBP8, FKBP1B, FKBP3, FKBP9, FKBP7, AIP, FKBP15, FKBP6, FKBP2, FKBP14
Column: ijms-23-01738.nxml--FKBPs
Caption: [28,29] or are associated with the cytoskeleton [30,31,32] suggesting different functions for these FKBPs (**Table 1**)  List of human FKBPs: cellular location, function and central nervous system (CNS) disease associationFKBP12FKBP12.6FKBP13FKBP25FKBP52FKBP51FKBP36FKBP23FKBP38FKBP60FKBP65FKBP19FKBP22FKBP133FKBP37FKBP-L

Paper: PMC8836061
